Source: Rummagene, which extracts columns of genes from supplementary tables. Genes are given as human symbols even where the study used another organism, and not in the table's order.

Genes (5): PSMB2, VPS29, CDS1, CDS2, CHMP2A
Column: 41588_2025_2221_MOESM3_ESM.xlsx-Supplementary_Table_7-qPCR_primers

Genes (372): APC, PCDHGA1, B2M, EZH2, CGAS, ZNF583, DYM, AGAP1, PBRM1, LINGO2, PRKCI, RIMS2, OR8D1, AKAP13, BRIP1, NOTCH1, SACK1B, ABCA1, KCNQ5, SMARCA4, FGFR2, MLH1, IQSEC2, MICU2, SPOP, MORC2, FAT1, TENT4B, LHCGR, DNAH3, DSC3, BRD4, VWA5A, TP53, IRX2, UGT3A2, MYC, AR, TRPC5, ADAM28, RARS2, THSD7B, ZNHIT6, MLLT10, KLHDC7A, ANKRD40, TRAT1, BCOR, ERCC3, BRCA1, C2CD5, TET2, ZNF14, GPC3, ZNF610, ABCA9, RHOA, SRCIN1, PMS2, ZBTB18, C1orf141, ALK, RGS7, ZNF140, PRL, KIF14, ZNF407, DSEL, GIMAP6, FH, ANOS1, ZNF354B, DCAF12L2, RIT1, PDS5B, INPPL1, C21orf91, DHPS, TOP2B, KNSTRN, SAMD9L, LOXHD1, LBR, CNOT9, STIL, ZBTB16, IL37, UNC13C, ERBB3, HRAS, CPQ, CEP44, ZNF432, HPDL, C3orf70, MAGI2, NQO1, HFM1, FAS, ZC3H4, CNBD1, ARID2, ASH1L, AKT1, DMXL2, RNF152, CHI3L2, KDM6A, PDZRN4, MSH6, SCAF4, CDH11, MAP2K4, TP63, MBOAT2, GOLGA4, CARD11, KCNT2, MED12, ACVR1B, FAT2, ZNF648, CARNS1, CDKN2A, ARID1B, CCDC28A, FMN2, CNTNAP2, XPA, CDH1, ZIM3, RPS6KA4, BRAF, SIAE, FGFR3, TPTE, PTPRT, SPTA1, SIX4, ZNF254, TCFL5, BRD10, ARID5B, POLE, ZNF680, BLTP1, TRAPPC8, ABCC9, ZNF502, VHL, COL5A1, NF2, KLF4, SOX30, ARID1A, ZNF334, HDAC2, ACACB, PRSS57, ASB7, RAF1, PIK3CD, HS3ST5, XPO1, DIS3, EP300, MAX, IRF4, CASP8, CDK4, XRCC5, GAS2L2, UPF2, PHLDA2, STK11, MFGE8, FREM2, ZNF333, ERBB2, GNA11, USF3, PRKG1, GATA3, SLC27A5, KRT15, RASGRP3, SYT13, STAG1, ACTR10, PDSS1, FBXL4, PTPN11, NF1, DRICH1, GSE1, CCND1, GNAS, ZNF570, PPP1R9A, SMARCD1, RFC5, PALB2, KCNA4, ZNF180, JAK2, NDUFAF5, KLK12, HYDIN, BCL6, HCRTR2, FOXO1, MAP2K1, PREX2, NRAS, RB1, HNF1A, ZNF732, NEFM, LRTM3, KRAS, NPAP1, ACAA1, MET, SMAD2, TTN, SMC4, CHEK2, TSC2, EGFR, WRN, MAGI1, FLT3, DCAF1, CCND3, NT5C2, GP2, ZKSCAN7, PABPC4L, BAP1, EIF2B3, ZNF7, ZFHX4, GNAQ, ABCC10, GIGYF2, NFE2L2, LYST, OASL, KIT, CNTN5, CDC25A, FAM221B, SDHAF2, ZFAND1, MSH2, LRRC74A, HEATR6, ERCC2, AMOT, RAD52, SMAD4, ANK3, DNMT3A, FLACC1, MYO10, RRAS2, PPP2R2B, RAB40C, ZNF510, ARHGAP35, ZNF823, CIC, COL21A1, HEXD, MTOR, BRCA2, BLM, TOX, PON1, CD55, MB21D2, RASSF9, KIF18A, EPHB1, EIF1AX, CFAP276, MAT2B, ATM, PAOX, BARD1, KEAP1, COL17A1, HTR1E, PIK3CB, CADPS2, C5, TENM2, PIK3CA, RXRA, KDR, AHR, TGFBR1, TNFAIP2, OR6C1, ARMH3, CNTNAP5, OR2A5, NWD1, NBN, NLRP5, IRF3, NSD2, FERRY3, PATL1, PPP1R3A, SH3RF3, PIK3R1, OR4M1, DNAJA4, ASXL2, U2AF1, NLRP11, IDH1, OXR1, DUSP16, DST, PRKAG1, MAP3K4, FAM174C, FBXW7, PTCH1, PDCD6IP, PPP2R1A, MYH9, ZNF615, AP3B1, RAC1, WT1, MYBPC3, RICTOR, KMT2D, TRRAP, CTNNB1, SYNE1, SDHA, ZNF559, PCLO, PTEN, SOS1, ABCA13, ZNF439, DNAH14, LZTR1, HSPB8, CREBBP, SAMTOR, RASA1, DBF4B, H3-3A, LTN1, ZNF675, NALCN, SF3B1, NOS1, ILDR1, CENPN, WTAP, CNOT1, FAM91A1, OLIG2, NCAPD2, DENND4C
Column: 41588_2025_2221_MOESM6_ESM.xlsx-d-Hotspot_Mutations

Genes (10): CDS2, RPP25L, RAB6A, DDX3X, EIF1AX, INTS6, FAM50A, EFR3A, DNAJC19, NAA10
Column: 41588_2025_2221_MOESM11_ESM.xlsx-d-Target_gene

Genes (10): NAA11, CDS1, FAM50B, RPP25, INTS6L, RAB6B, DDX3Y, EFR3B, DNAJC15, EIF1AY
Column: 41588_2025_2221_MOESM11_ESM.xlsx-d-Anchor_gene

Genes (14): MVD, SCARB1, HMGCS1, CDS2, MVK, FDPS, LDLR, ERG28, DHCR24, SQLE, IDI1, CYP51A1, LSS, NSDHL
Column: 41588_2025_2221_MOESM15_ESM.xlsx-c-Unnamed_0

Paper: PMC12283369
